Paper: PMC5535826
Source: Rummagene, which extracts columns of genes from supplementary tables. Genes are given as human symbols even where the study used another organism, and not in the table's order.

Column: ijms-18-01333.nxml--Gene
Genes (12): SLC47A1, TFF3, CCL2, LCN2, SLC22A2, KEAP1, ABCC2, IL18, SLC31A1, GSTP1, HAVCR1, NFE2L2
